Paper: PMC9036131
Source: Rummagene, which extracts columns of genes from supplementary tables. Genes are given as human symbols even where the study used another organism, and not in the table's order.

Column: mmc4.xlsx-Supplementary_Table_S2-Unnamed_1
Caption: SLC22A10- (9.16-fold) and SLC22A15-OE clones (10.22-fold) compared with the vector-transduced clones (Figures 4A–4C and **Table S3**)  Table S3 DEGs in SLC22A10- and SLC22A15-OE clones, related to Figure 4List of top-30 DEGs in each of SLC22A10-OE and SLC22A15-OE clones versus vector (control) clones determined by RNA-seq analysis showing their fold changes and p-values. n = 3 biological replicates of each RNA sample (pLV-Control, pLV-SLC22A10, and pLV-SLC22A15) were sequenced and analyzed
Genes (44): ABCA1 JUN ABCG1 EHF IGF2BP2 MCTP1 C1R CCDC71L PDZK1IP1 IFITM1 SLC22A15 SLC20A1 IFIT3 SNCG SCD NOVA2 HIP1 ROR1 CLDN4 IFIT2 COL3A1 HDAC9 OASL ELL2 PLAU CLDN1 CAV1 ZNF467 UBE2U FERMT1 BHLHE41 SCNN1A RAP2B EMP1 NT5E MYH15 LTBP2 ALDH1A1 SLC22A10 TXNIP RGMB TENT5A TM4SF1 SH3TC2
